Paper: PMC8965606
Gene lists read by software from the paper's tables and supplementary files (Rummagene). Names were converted to human gene symbols, whatever the organism studied; row order is not kept.

Column: Data_Sheet_1.docx-0-Gene_symbol
Caption: were collected to isolate chorion-attached endometrium, and endometrium in non-placental area were also collected (**Supplementary Figure 1**)  Click here for additional data file
Genes (5): WNT3, TLR4, IL23A, TGFA, LAMB2
